Source: Rummagene, which extracts columns of genes from supplementary tables. Genes are given as human symbols even where the study used another organism, and not in the table's order.

Genes (7): CD8A YAP1 CD274 POU2F3 NEUROD1 ASCL1 DLL3
Column: tlcr-14-09-3673-supplementary.pdf-0-Unnamed_0

Paper: PMC12541834
